Paper: PMC7878838 (part 7 of 8)
Gene lists read by software from the paper's tables and supplementary files (Rummagene). Names were converted to human gene symbols, whatever the organism studied; row order is not kept.

Column: mmc9.xlsx-Tab_a-Unnamed_1
Caption: and REAGs compared with ORGs, and their GO and CP annotations are listed in **Tables S8**  Table S8. Differential Gene Expression (DGE) Analysis between Early Dissociated Conditions (MONs, REAGs) and ORGs, and Late Dissociated Conditions (MONs, REAGs) and ORGs at TD25. Proteomic analysis by LC-MS/MS in early dissociated MONs and ORGs at TD25
Genes (872): ABCA8, ABCC9, ABCG1, ABI3BP, ABLIM1, ACMSD, ACSS1, ACTA2, ACTN1, ADA2, ADAM12, ADAM9, ADAMTS17, ADAMTS9, ADAMTSL1, ADCY5, ADGRA2, ADGRB1, ADGRE3, ADGRG6, ADRA1A, ADRA2A, ADRA2C, AHNAK, AIM2, AJAP1, AJUBA, AK4, ALCAM, ALDOA, ALDOC, ALOX12B, AMBN, AMIGO2, ANGPT1, ANKRD44, ANO1, ANOS1, ANXA1, ANXA11, ANXA2, ANXA3, ANXA5, ARC, ARF4, ARHGAP29, ARHGAP42, ARHGDIA, ARHGEF6, ARID3C, ARL4A, ARSG, ARSJ, ARX, ASB18, ASTN1, ATF3, ATL3, ATP11C, ATP2B2, ATP2B3, ATRNL1, B4GALT6, BARHL2, BCAT1, BCL11A, BCL11B, BGN, BHLHE22, BHLHE40, BRINP2, BTBD8, BTG2, C11orf96, C12orf75, C1QL1, C1QL4, C1orf115, C1orf198, C21orf58, CA2, CACNA1A, CACNA1C, CACNA1E, CACNA2D3, CACNA2D4, CACNG2, CACNG5, CACNG8, CADM3, CALB1, CALD1, CALN1, CALU, CAMK1G, CAMKV, CAPN14, CAPN6, CAST, CATSPERE, CAVIN1, CBFA2T3, CCDC102B, CCDC33, CCDC80, CCN1, CCN2, CCND1, CCSAP, CD109, CD44, CD63, CD99, CDC20B, CDC42EP1, CDH23, CDH4, CDH6, CDK18, CDK6, CDKN1A, CDKN1C, CES4A, CHD5, CHN2, CHPF, CHST11, CHST3, CHST8, CLDN1, CLIC1, CLU, CNN1, CNNM1, CNR1, CNTN2, CNTNAP5, COL11A1, COL12A1, COL14A1, COL1A1, COL1A2, COL24A1, COL3A1, COL4A1, COL4A6, COL5A1, COL5A2, COL5A3, COL6A2, COL6A3, COL9A1, COL9A3, COPZ2, CPNE8, CPS1, CPT1A, CPXM2, CRABP1, CRB1, CREG2, CRISPLD1, CRTAC1, CRYAB, CRYBG3, CSAD, CSF1, CSMD1, CSMD2, CSPG4, CSRP1, CTSO, CTSZ, CTTNBP2, CUX2, CXCR4, CXXC4, CXXC5, CYP1B1, CYP26A1, CYP39A1, CYRIA, DACH2, DCLK3, DCTD, DDAH1, DDIT4, DIO2, DIO3, DKK3, DLC1, DLGAP2, DLGAP3, DLK1, DLX5, DLX6, DMRT3, DMRTA2, DNAH11, DOCK10, DOCK6, DPP10, DPP4, DPP6, DPPA4, DPY19L2, DRC11, DSC3, DSCAML1, DSEL, DSP, E2F2, EBF2, EBF4, EDIL3, EDNRB, EFCC1, EFS, EGF, EGFL7, EGR1, EGR3, EHD2, EHD4, ELAVL4, ELFN2, EMB, EMILIN1, EMP1, EMX1, EMX2, EN2, ENO1, ENOX1, ENPP2, EOMES, EPDR1, EPHA2, EPHA6, EPS8, ESR2, ESRRG, ETS1, EVA1A, EVA1C, F2RL1, F2RL2, FAM110B, FAM114A1, FAM78B, FAS, FBLN5, FBN2, FBN3, FEZF1, FEZF2, FGF19, FGFBP3, FGFR2, FIGN, FKBP10, FKBP5, FKBP9, FLNC, FN1, FNDC3B, FOXG1, FOXN4, FOXO6, FRMD4B, FRMPD4, FRRS1, FRZB, FST, FSTL1, FSTL4, FSTL5, FTL, FUCA2, FUT9, FYB2, FZD8, GABBR2, GABRA3, GABRG2, GAD1, GAD2, GALNT14, GALNT17, GALNT5, GALNT8, GAS7, GASK1B, GATM, GBE1, GBX2, GDF10, GDF15, GFRA1, GJD2, GLB1L2, GLCE, GLIPR2, GLIS3, GLRA2, GM2A, GNG11, GNG5, GNGT1, GNRH1, GOLGA7B, GPR12, GPR176, GPR26, GPX8, GREB1, GREB1L, GREM1, GRHL2, GRIA3, GRID1, GRIK3, GRIN1, GRIN2B, GRIP2, GRM3, GRM8, GSN, GUCY1A1, GYG1, GYPC, H1-3, H1-4, H2AC18, H2BC5, H3C14, H3C15, H4C14, H4C15, HABP4, HAP1, HAS2, HDAC9, HECW1, HERPUD1, HEY2, HIF3A, HIVEP3, HLA-B, HLA-C, HMGA2, HMOX1, HMX1, HOXA2, HOXB2, HPGD, HRC, HS3ST3A1, HS3ST3B1, HS6ST2, HSPA5, HSPB1, HSPG2, HTR2C, HTRA1, HUNK, ID1, ID2, IER3, IFITM2, IFITM3, IFNLR1, IGFBP2, IGFBP3, IGFBP7, IGSF1, IGSF21, IGSF9, IKZF1, IL10RA, IL13RA1, IL1RAP, IL1RAPL1, IL1RAPL2, INHBA, INPP5D, INSR, IPCEF1, IRX1, IRX2, IRX3, IRX4, IRX5, ITGA11, ITGB1, ITGB5, ITGB8, ITPRIPL2, JAG1, KCNA1, KCNA5, KCNA6, KCNB1, KCNB2, KCNC2, KCNH7, KCNJ13, KCNJ3, KCNJ5, KCNJ9, KCNN1, KCNQ3, KCTD8, KEL, KIF12, KIF26A, KIRREL3, KLF9, KLHL1, KLHL14, KLHL29, KSR2, LAMA4, LAMB2, LAMC3, LAMP1, LAMP3, LDB2, LDB3, LDHA, LEMD1, LGALS1, LGALS3, LGI1, LGI2, LGR4, LHX2, LIF, LIMCH1, LIMS2, LIN28A, LINGO2, LMX1A, LMX1B, LOX, LOXL1, LOXL2, LRATD1, LRFN2, LRP10, LRP1B, LRP2, LRRC1, LRRC3B, LRTM2, LSAMP, LTBP1, LTBP2, LUM, MAB21L2, MADCAM1, MAFB, MAGT1, MAML3, MAMLD1, MASP1, MATN3, MDK, ME1, METRN, MICAL2, MLLT3, MMD2, MMP2, MPPED1, MPPED2, MRC2, MSN, MTHFD1L, MXRA5, MYD88, MYH9, MYL12A, MYL6, MYO1D, MYOF, MYT1L, NECTIN3, NEDD9, NEFL, NEFM, NES, NEUROD2, NEUROD6, NEUROG2, NEXMIF, NFIA, NFIB, NGFR, NIBAN1, NID1, NIPAL2, NNMT, NOL4, NOS1, NPAS2, NPAS4, NPC2, NPPC, NPTX1, NPTX2, NPY2R, NR2E1, NRARP, NRG3, NRGN, NRIP3, NRN1, NRP1, NRXN1, NRXN3, NTF3, NTRK2, NTRK3, NTS, NUP210L, NXF2B, NYNRIN, OBSCN, OLFM3, OLFML2A, OLFML2B, OPCML, OPRK1, OPRM1, OR51E2, OSBP2, OTP, OTX1, OTX2, OVCH1, P2RX3, P3H2, P4HA2, P4HB, PADI2, PAK5, PALM2AKAP2, PAMR1, PAPPA, PAPPA2, PAPSS2, PARPBP, PARVA, PAX3, PAX5, PAX7, PCDH11X, PCDH11Y, PCDH17, PCDH18, PCDH19, PCDH8, PDE2A, PDE5A, PDE9A, PDGFB, PDLIM1, PDLIM7, PDPN, PDYN, PELI2, PERP, PFN1, PHACTR1, PHYHIP, PI15, PKNOX2, PLAAT3, PLAC9, PLAT, PLCD1, PLEKHG4B, PLEKHG6, PLEKHH2, PLOD1, PLOD2, PLP1, PLXNA4, PMCH, PMEL, PMP22, PODN, PODXL, POSTN, POTEF, POU3F2, POU4F1, PPDPF, PPIB, PPM1J, PPP1R1A, PRDM12, PRDX6, PRKCA, PRKCB, PRKD1, PRPH, PRR13, PRR16, PRRX1, PRSS23, PRSS35, PTGDS, PTN, PTPRH, PTPRK, PTPRN2, PTX3, PXDC1, PYCR1, PYGL, PYGO2, RAB31, RAB32, RALYL, RAMP1, RAP1GAP, RASGRF1, RASGRP2, RBFOX1, RBFOX3, RBM20, RBM3, RBM47, RBMS1, RFPL2, RFTN1, RFX8, RGCC, RGR, RGS3, RGS5, RGS7BP, RHBG, RHOC, RIN3, RIOX2, RND2, ROBO3, ROR2, RORA, RPH3A, RRBP1, RRM2, RSPO1, RSPO2, RSPO3, RUNX1, S100A10, S100A16, SALL3, SALL4, SAMD11, SAMD4A, SAT1, SCN2B, SCN5A, SCN9A, SCUBE1, SCUBE2, SDC1, SDC2, SDSL, SEC24D, SEMA3C, SEMA3F, SEMA4D, SERINC5, SERPINE1, SERPINH1, SFMBT2, SFRP1, SFRP2, SFRP4, SGMS2, SGSM1, SH3BP4, SH3GL2, SH3GL3, SHB, SHC1, SHD, SHISA6, SHISA7, SHISA9, SHROOM3, SIAH3, SIX3, SLC10A4, SLC13A4, SLC16A1, SLC16A10, SLC16A3, SLC17A7, SLC1A5, SLC24A2, SLC24A3, SLC24A4, SLC25A27, SLC25A43, SLC26A7, SLC2A1, SLC2A10, SLC2A3, SLC2A8, SLC35D2, SLC44A2, SLC47A1, SLC4A10, SLC5A3, SLC6A1, SLC6A6, SLC6A8, SLC7A11, SLFN12, SLITRK4, SMCO3, SMTNL2, SMYD3, SNAP25, SNCG, SNTG1, SNTG2, SORCS3, SPARC, SPARCL1, SPHKAP, SPP1, SPTB, SPTBN4, SRFBP1, SSC5D, SSPN, SST, SSTR1, SSTR2, ST3GAL4, ST6GAL2, ST6GALNAC3, ST6GALNAC5, ST8SIA5, STAMBPL1, STARD10, STAT3, STAT6, STC2, STEAP2, SULF1, SULT1C2, SYN3, SYNE2, SYNM, SYNPO2, SYNPR, SYT10, SYT14, SYTL2, TACR3, TAFA1, TAGLN, TANC2, TBL1X, TBR1, TBX4, TCEAL2, TENM1, TES, TEX15, TFAP2B, TFAP2C, TFPI, TFPI2, TGFA, TGFB1I1, TGFB2, TGFBI, TGFBR1, TGM2, TH, THBS1, THBS2, THRA, THRB, TIAM1, TIFA, TIMP1, TLE2, TLE6, TLX3, TMC1, TMEM108, TMEM132B, TMEM132E, TMEM272, TMEM47, TMTC1, TNFRSF10C, TNFRSF10D, TNFRSF11B, TNFRSF12A, TNFRSF19, TNFRSF1A, TNNI1, TOX2, TPBG, TPM1, TPM2, TRAF1, TRAM1, TRIB3, TRIM22, TRIM5, TRPM3, TRPM4, TSHZ1, TSHZ2, TSHZ3, TSNARE1, TTR, TUBB6, UACA, UBB, UNC5A, UNC79, UNC93B1, UPP1, UPP2, VAT1, VEGFA, VEPH1, VGLL3, VIM, VIPR1, VSIR, VSTM2B, VSTM2L, VWA5B1, VXN, WARS1, WHRN, WIPI1, WNT3A, WNT7B, WNT8B, WSCD2, WWC1, WWTR1, XBP1, XDH, XYLT1, YBX3, ZFP36, ZFPM2, ZFYVE16, ZIC1, ZIC3, ZIC4, ZMAT3, ZNF185, ZNF385D, ZNF467

Column: mmc9.xlsx-Tab_a-Unnamed_6
Genes (1365): A2M, AAGAB, ABCA1, ABCA13, ABCC9, ABHD11, ABLIM1, ABTB3, ACCS, ACE, ACKR1, ACMSD, ACOT9, ACRBP, ACSS1, ACSS3, ACTA2, ACTN1, ADAM12, ADAM9, ADAMTS1, ADAMTS12, ADAMTS15, ADAMTS3, ADAMTS7, ADAMTS8, ADCY2, ADCYAP1R1, ADGRB3, ADGRG1, ADGRG6, ADGRL3, ADGRV1, ADRA2A, AFDN, AHCY, AHNAK, AHNAK2, AJUBA, AK5, AKAP12, AKT3, ALCAM, ALDH1A2, ALDH5A1, ALDOA, ALK, ALPK1, ALPK2, AMBN, AMBP, AMER2, AMH, ANKRD1, ANKRD28, ANKRD33B, ANKRD45, ANKS1B, ANOS1, ANXA1, ANXA11, ANXA2, ANXA3, ANXA7, AP3B1, APC2, APOE, APOLD1, ARC, ARF4, ARGLU1, ARHGAP10, ARHGAP22, ARHGAP26, ARHGAP29, ARHGDIG, ARHGEF2, ARHGEF25, ARHGEF6, ARID5B, ARL4D, ARL6IP6, ARMC3, ARSD, ARSG, ARSJ, ARV1, ASCC3, ASCL1, ASIC1, ASPM, ASPN, ATAD2, ATAD5, ATF3, ATP2B2, ATP5MC1, ATP5MC3, ATP6V1A, ATP6V1F, ATP6V1H, ATP8A1, ATP8A2, B3GALNT1, BAALC, BAHCC1, BAMBI, BARHL2, BAZ1A, BCAN, BCAT1, BCL11A, BCL11B, BCL7A, BCO1, BCOR, BDNF, BEND4, BEND6, BGN, BHLHE22, BHLHE40, BLVRB, BMF, BMI1, BMP2, BMP6, BMX, BNC2, BOC, BOK, BRINP2, BSCL2, C11orf96, C12orf60, C1QL1, C1orf53, C1orf54, C21orf58, C2orf42, C6, C8orf34, C9, CA12, CABP7, CACNA1D, CACNA1G, CACNA1I, CADM3, CALB1, CALCOCO1, CALD1, CALU, CAMK2B, CAMK2D, CANX, CAPN5, CARHSP1, CAST, CAVIN1, CBFA2T3, CBLB, CBX2, CBX4, CBX7, CBX8, CCDC14, CCDC169, CCDC169-SOHLH2, CCDC80, CCKBR, CCN1, CCN2, CCNB2, CCND1, CCND2, CCSAP, CD109, CD44, CD63, CDC20B, CDC25B, CDC42EP1, CDC42EP4, CDCA7, CDCA7L, CDH11, CDH13, CDH6, CDH8, CDHR1, CDK1, CDK18, CDK2, CDKN1A, CDKN1B, CDKN2B, CDKN2C, CDT1, CEACAM21, CECR2, CELSR2, CEMIP2, CENPE, CENPF, CENPU, CERKL, CES3, CFAP263, CFAP52, CFAP90, CGNL1, CHCHD10, CHD7, CHGA, CHML, CHRM3, CHRNB4, CHST1, CHST3, CHST7, CHST8, CIB1, CILP, CIMAP3, CIMIP5, CKB, CLEC2L, CLIC1, CLIC6, CLU, CMKLR2, CNN1, CNTFR, CNTN1, CNTN2, CNTN3, COL11A1, COL12A1, COL14A1, COL15A1, COL19A1, COL1A1, COL1A2, COL24A1, COL3A1, COL5A1, COL5A2, COL5A3, COL6A3, COL8A1, COL9A1, COLEC12, COMMD3, COPG2, COPZ2, COQ10B, COTL1, COX5B, COX6B1, COXFA4, CP, CPAP, CPNE4, CPNE6, CPNE7, CPS1, CPT1A, CRABP1, CRABP2, CRACR2A, CRB1, CREB3L1, CREB3L2, CRH, CRISPLD1, CRLF3, CROT, CRPPA, CRTAP, CRYAB, CSAD, CSF1, CSMD1, CSRNP1, CSRP1, CUX2, CXCL14, CYP1B1, CYP26B1, CYP46A1, CYP4X1, CYP4Z1, CYSTM1, DAB2, DACH1, DCC, DCDC2, DCLK2, DCN, DCXR, DDAH1, DDIT4L, DDN, DDOST, DDR2, DEK, DENND11, DEPDC1B, DGKB, DGKK, DHRS3, DISP3, DKK2, DLGAP1, DLK1, DLL1, DLL3, DLX2, DLX5, DMKN, DMRTA2, DNAH11, DNAH12, DNAH5, DNAI3, DNAJC10, DNMT3B, DOCK1, DOCK6, DOK6, DPP4, DPYD, DSC2, DSC3, DSCAML1, DSG2, DSP, DTNA, DUOX1, DUSP15, DUSP4, DUSP6, DYNC1I1, DYNLT3, E2F1, E2F2, EBF1, EBF2, EBF3, EBF4, EBNA1BP2, ECM1, EDA2R, EDIL3, EDNRA, EFEMP1, EFHD1, EFNB1, EFS, EGR1, EGR2, EGR3, EHBP1L1, EHD2, EHD4, ELAVL4, ELFN2, ELOVL2, EMB, EMD, EMILIN1, EMP1, EMX1, EMX2, ENDOD1, ENO1, ENOX1, EOGT, EOMES, EPDR1, EPHA2, EPHA4, EPHA5, EPOP, EPPK1, EPS8, ESPL1, ESPN, ESR2, ETS1, ETV4, ETV5, EVA1A, EVA1C, EYA1, EYA2, EYA4, EZH2, F11R, F2RL1, F2RL2, F5, FABP3, FAM107A, FAM110A, FAM111B, FAM47E, FAM89A, FAS, FBLN1, FBLN5, FBN1, FBN2, FBXL14, FBXO27, FBXW4, FCHO1, FCHO2, FEZF2, FGD3, FGF17, FGFR2, FGFR3, FKBP5, FLNB, FLNC, FN1, FNDC3B, FOS, FOSB, FOSL2, FOXG1, FOXM1, FOXN3, FOXN4, FOXO4, FOXO6, FOXP1, FRAS1, FRMD3, FRMD5, FSTL1, FTH1, FTL, FYB2, FZD2, FZD6, FZD7, FZD8, GABBR2, GABRA2, GABRA5, GABRB2, GABRQ, GAD2, GADD45G, GAL3ST4, GALNT14, GALNT17, GALNT9, GALR1, GAP43, GAPDH, GAREM2, GAS1, GAS2L3, GASK1B, GBE1, GCH1, GCNT1, GCNT2, GCSH, GDPD2, GHR, GIGYF1, GJA1, GLB1L3, GLI2, GLI3, GLIS3, GNB4, GNG12, GNG3, GNGT1, GNPTAB, GPC1, GPC3, GPCPD1, GPNMB, GPR137C, GPRASP1, GPX1, GPX3, GPX8, GRAMD2B, GRB14, GREB1, GREB1L, GREM1, GRIA3, GRIA4, GRIK3, GRIK4, GRM2, GRM8, GSE1, GSN, GSTK1, GSTM2, GSTP1, GSX2, GUK1, GYG1, H1-0, H1-10, H1-2, H1-3, H1-4, H1-5, H2AC11, H2AC18, H2AC19, H2AC6, H2AC8, H2AX, H2BC11, H2BC5, H3C14, H3C15, H4C14, H4C15, HABP4, HAP1, HBEGF, HENMT1, HES5, HES6, HEY1, HEY2, HGFAC, HIF3A, HIGD1A, HIVEP2, HJURP, HKDC1, HMGCLL1, HMGCS1, HMOX1, HMX1, HOMER2, HPS1, HS3ST3A1, HSD17B14, HSF4, HSPA4L, HSPA5, HSPB1, HSPG2, HUNK, ICA1, ICAM5, ICOSLG, ID1, ID3, IDS, IER2, IER3, IER5, IFI44, IFI44L, IFITM1, IFITM2, IFITM3, IGDCC3, IGF1R, IGF2, IGFBP3, IGFBPL1, IGSF9, IKBKE, IL13RA1, IL1RAPL1, IL21R, IL33, IL3RA, INHBA, INHBB, INPP1, INPP4B, INPP5D, INPPL1, INSM1, INSM2, INSR, INSYN2A, IQCH, IQCJ, IQGAP3, IRGM, IRS1, IRS2, IRS4, IRX1, IRX2, IRX3, IRX5, ITGA11, ITGA2B, ITGA8, ITGB5, ITGBL1, ITIH5, ITPRIPL2, JUNB, KALRN, KAT6B, KCNA4, KCNA5, KCNAB3, KCNG1, KCNH1, KCNJ10, KCNMA1, KCNN1, KCNQ1, KCNQ3, KCNQ5, KDM6B, KIAA1671, KIF11, KIF15, KIF18B, KIF1C, KIF26A, KIF2C, KIF3B, KIFC1, KIRREL2, KIT, KLF10, KLF13, KLF5, KLF9, KLHDC8A, KLHL35, KNL1, KNTC1, KREMEN1, KRT17, KRT18, KRT8, KRTAP5-4, LAMA2, LAMA4, LAMB2, LAMC1, LAMC3, LAMP1, LAMP2, LAP3, LAPTM4B, LBX1, LDLRAD4, LEF1, LFNG, LGALS1, LGALS3, LGALS9, LGI1, LGI2, LGMN, LHFPL2, LHX1, LHX2, LHX9, LIF, LIMCH1, LIN28A, LMCD1, LMNB1, LMNTD2, LMO1, LMX1A, LMX1B, LONRF2, LPAR1, LPL, LPP, LRAT, LRATD2, LRIG1, LRP2, LRP5, LRRC43, LRRC45, LRRC55, LTBP2, LTBP4, LUC7L3, LUM, MADCAM1, MAF, MAFB, MAGT1, MAMDC2, MAML3, MAOB, MAP1A, MAP1LC3A, MAP1LC3B, MAP3K6, MAPK13, MASP1, MAT2A, MATN2, MATN3, MBP, MBTD1, MCCC2, MCHR1, MCM2, MCM5, MCM7, MDK, MDM2, ME1, MEGF10, MEST, MET, MEX3B, MFNG, MGP, MICAL2, MIS18BP1, MKI67, MLC1, MME, MMP17, MMP2, MMRN1, MMS22L, MN1, MOCS2, MPPED1, MPPED2, MRPS18B, MSRB3, MSX1, MT-ND2, MT-ND4, MT-ND4L, MT-ND5, MT-ND6, MTHFD1L, MTTP, MUC19, MUSK, MXRA5, MYCN, MYH7, MYH9, MYL12A, MYL12B, MYL6, MYL9, MYO16, MYO5C, MYOF, MYORG, MYT1, MYT1L, N4BP2L1, NALCN, NALF1, NAP1L2, NAV2, NCALD, NCAPH, NCEH1, NCKAP5, NDFIP1, NDRG4, NEBL, NECAB2, NEDD4L, NEDD8, NEFL, NEFM, NEIL3, NEK2, NEK6, NEK8, NETO2, NEUROD1, NEUROD2, NEUROD4, NEUROD6, NEUROG1, NEUROG2, NFATC4, NFE2L1, NFIA, NFIB, NGFR, NHLH1, NHLH2, NHS, NHSL1, NHSL3, NIBAN1, NIPAL2, NKAIN2, NKAIN4, NME1, NME1-NME2, NME2, NMU, NOS1, NOTCH1, NPAS4, NPC2, NPEPL1, NPR3, NPTX1, NPTX2, NQO1, NR2E1, NR3C2, NRARP, NRIP3, NRP2, NRSN1, NRXN3, NSMCE4A, NSUN7, NT5E, NTNG2, NTS, NUDT16, NUF2, NXPH1, NXPH2, NYNRIN, ODC1, OGN, OLFML2A, OPA3, OPN3, OSBPL1A, OSBPL3, OSTF1, OXCT1, OXNAD1, P2RX3, P3H2, PACSIN3, PADI2, PAK6, PALM2AKAP2, PAMR1, PAPPA2, PAPSS2, PAQR5, PARM1, PARPBP, PARVA, PAX3, PAX7, PAXBP1, PBK, PCBD1, PCBD2, PCDH10, PCDH11Y, PCDH7, PCDH8, PCLO, PCNA, PCNT, PCSK1, PCSK5, PCSK7, PCSK9, PDE2A, PDE9A, PDGFB, PDIA3, PDLIM1, PDLIM5, PDZRN4, PELI1, PENK, PERP, PFKFB2, PFKP, PFN1, PGAP6, PGK1, PHACTR1, PHACTR2, PHF21B, PHLPP1, PHPT1, PI15, PID1, PIEZO1, PIMREG, PIR, PJA2, PKDCC, PKNOX2, PLAAT3, PLAC9, PLB1, PLCD1, PLCH2, PLCXD3, PLEKHA4, PLEKHG4B, PLEKHG6, PLOD1, PLP1, PLS3, PLTP, PLXDC2, PLXNA2, PMCH, PMEPA1, PNISR, PNMA8A, PNPLA4, PNPO, PODXL, POLD1, POSTN, POTEF, POU3F2, POU3F3, POU3F4, POU4F1, PPARGC1A, PPARGC1B, PPDPF, PPIC, PPL, PPM1H, PPP2R2C, PPP4R4, PRC1, PRDM4, PRDM8, PRDX5, PRDX6, PREPL, PRICKLE2, PRIM1, PRKAR1A, PRKCG, PRNP, PRPS1, PRR13, PRR16, PRRT2, PRRX1, PRSS23, PRSS35, PRSS54, PRTG, PRUNE2, PSD4, PSEN2, PSMD1, PTCHD1, PTGER4, PTPN14, PTPN3, PTPRH, PTPRN, PTPRN2, PTPRU, PTX3, PUM3, PURG, PVRIG, PXDC1, PYGL, RAB11FIP1, RAB3B, RAD51AP1, RAD54L, RAPGEF4, RAPGEF5, RASEF, RASGEF1B, RASGRF1, RASSF2, RBFOX3, RBM20, RBM3, RBM47, RBMS1, RCAN1, RCAN2, RCAN3, RCC2, RCOR2, RERG, RESF1, RFK, RFLNB, RFTN1, RFTN2, RGMA, RGMB, RGR, RGS12, RGS16, RGS4, RGS5, RGS6, RGS7BP, RHBDL3, RHBG, RHCG, RHOC, RHOH, RIN3, RMI2, RND1, RND3, RNF122, RNF141, RNF144A, RNF152, RNF182, ROBO1, ROBO3, ROR1, ROR2, RORB, RPE65, RPH3A, RPL12, RRAGD, RRBP1, RRM2, RSPH1, RSPO1, RSPO2, RSPO3, S100A10, SACK1D, SACK1G, SALL1, SALL3, SAMD12, SAMD4A, SAMD5, SATB1, SCARB2, SCG2, SCN2A, SCN5A, SCRT2, SDC2, SDC4, SDHC, SDSL, SEC24D, SEC61A1, SELENOI, SELENOW, SEMA3A, SEMA3C, SEMA3E, SEMA5A, SEMA6C, SERPINB6, SERPINE1, SERPINE2, SERPING1, SERPINH1, SERTAD4, SETBP1, SFRP1, SFRP4, SFXN3, SGMS2, SGO2, SH2D4B, SHB, SHC1, SHF, SHH, SHISA9, SHISAL1, SHROOM3, SIAE, SIM2, SIPA1L1, SKOR1, SLAIN1, SLC12A2, SLC13A4, SLC16A14, SLC16A6, SLC16A9, SLC17A6, SLC18A1, SLC20A1, SLC22A15, SLC24A4, SLC25A13, SLC25A43, SLC25A48, SLC29A1, SLC2A3, SLC35D2, SLC35G1, SLC38A2, SLC39A7, SLC43A2, SLC44A2, SLC5A10, SLC67A1, SLC6A11, SLC6A17, SLC6A5, SLC7A11, SLC7A8, SLCO1A2, SLFN12, SLFN13, SLIT2, SLIT3, SLITRK6, SMAD6, SMC4, SMCO3, SMS, SMTNL1, SNAI2, SNCA, SNCAIP, SNCB, SNTB1, SOHLH2, SORBS1, SORCS1, SOSTDC1, SOX11, SOX21, SOX3, SOX4, SOX5, SOX8, SOX9, SP3, SP4, SP9, SPAG7, SPARC, SPARCL1, SPATA17, SPATA18, SPATS2L, SPINT2, SPOCK2, SPON1, SPP1, SPRY1, SPRY4, SPSB4, SREBF1, SRM, SSPN, SSR3, SSTR2, ST18, ST6GAL1, ST8SIA2, ST8SIA3, ST8SIA5, STAC, STAG3, STAMBPL1, STAT3, STAT6, STBD1, STC1, STC2, STEAP3, STK32A, STK33, STOX1, STPG2, STS, STX3, SUCLG2, SULF1, SULT1C2, SUN2, SUSD5, SV2B, SYDE2, SYN1, SYNE2, SYNGR3, SYNJ2, SYNM, SYNPO2, SYNPR, SYT7, SYTL1, SYTL2, SYTL5, TACC3, TAF13, TAFA1, TAGLN, TAGLN2, TAGLN3, TBC1D1, TCF3, TCF4, TCP10L, TEAD2, TENM4, TENT5B, TEX15, TFAP2A, TFAP2B, TFAP2C, TFDP2, TFPI, TGFB2, TGFBI, TGFBR3, TGIF2, TH, THBS1, THBS2, THEM4, THSD7A, TIA1, TIAM1, TIFA, TLE2, TLE3, TLN2, TMEM123, TMEM131L, TMEM132B, TMEM132D, TMEM158, TMEM26, TMOD2, TMPO, TMSB15A, TMTC2, TNFRSF10C, TNFRSF10D, TNFRSF11B, TNFRSF12A, TNFRSF1A, TNFRSF21, TNR, TNS3, TOP2A, TOX2, TOX3, TP53I11, TPBG, TPD52L1, TPM1, TPM2, TPP1, TPX2, TRAF3IP2, TRH, TRHDE, TRIB3, TRIM22, TRIM5, TRIM59, TRIM67, TROAP, TRPC3, TRPC6, TRPM3, TRPM4, TSC22D3, TSGA10, TSHZ3, TTC29, TTK, TXNRD1, TXNRD3, UBALD2, UBB, UBE2C, UHRF1, UHRF2, UNC5A, UNC5B, UNC5CL, UNC93B1, UNCX, UPP1, UQCR11, USP1, USP3, USP53, UST, VAMP2, VANGL1, VASN, VAT1L, VCL, VDAC1, VGF, VSIG2, VSTM2B, VSTM4, VWA5B1, WARS1, WDR62, WIPI1, WLS, WNT2B, WNT5A, WNT5B, WNT8B, WWTR1, XBP1, XKR9, XPR1, XYLT1, YBX3, YPEL1, YPEL3, ZBBX, ZBTB18, ZBTB20, ZBTB9, ZC3H12C, ZCCHC12, ZDHHC22, ZEB2, ZFPM1, ZFPM2, ZFTA, ZNF117, ZNF185, ZNF219, ZNF300, ZNF367, ZNF385B, ZNF469, ZNF488, ZNF536, ZNF703, ZNF704, ZSWIM4

Column: mmc9.xlsx-Tab_a-Unnamed_12
Genes (349): AAMDC, ABI3BP, ADAMTS18, ADAMTS2, ADAMTS9, ADARB2, ADGRL3, ADRA1A, ADRA2A, ADRA2C, AEBP1, AGPAT2, AHNAK, ANGPTL6, ANKRD30BL, ANOS1, APCDD1, ARC, ATP1A2, BAMBI, BCAM, BHLHE40, BMP7, BRINP3, C1QL3, C1RL, C1orf115, C22orf42, C4orf50, CA2, CACNA2D4, CADM2, CASZ1, CCDC85A, CCN1, CDH10, CDH18, CDH20, CDH8, CDH9, CDK18, CDKN1A, CELF4, CELSR1, CGNL1, CHRM2, CHRNB4, CHST6, CLEC2L, CLMN, CLU, CNN2, CNR1, CNTN5, COL16A1, COL18A1, COL19A1, COL1A1, COL1A2, COL21A1, COL25A1, COL3A1, COL4A5, COL4A6, COL5A1, COL6A1, COL6A2, COL6A3, COL9A2, COL9A3, COLEC12, COPG2, CPXM2, CRABP2, CRISPLD2, CSMD3, CTSV, DCDC1, DCN, DDX60L, DMRT3, DMRTA2, DPF3, DPYD, DYNC1I1, EBF2, ECEL1, EFHC2, EFHD1, EGFL7, EGR1, EGR2, EGR3, EMILIN3, EMX1, EPAS1, EPHA2, EPHA6, ERBB4, EZR, FAM107A, FAM114A1, FAM89A, FBLN2, FBN2, FEZF2, FGF19, FGFR2, FGFR3, FIGN, FOSL2, FOXJ1, FYB2, FZD7, GABRB2, GABRE, GALNT13, GALNTL6, GALR1, GAS1, GBX1, GDAP1, GDF7, GJA1, GPC4, GPRC5C, GREB1, GRIA2, GRIA4, GRID2, GRIK1, GRIK2, GRM5, GRM7, H1-0, H1-2, H1-3, H1-4, H1-5, H2AC17, H2AC20, H2AC8, H3C12, H4C5, HEY1, HEY2, HFM1, HHIP, HIF3A, HSPB1, HSPG2, HTR2C, HTRA1, ID3, IER5, IFITM2, IFITM3, IGF2, IGFBP4, IGFBP5, IL17RC, IL1RAPL1, IL1RAPL2, IL27RA, INF2, INHBB, INTS4, ISL1, ITGA5, ITPR1, JUNB, KCNB2, KCND2, KCNIP4, KIF12, KIRREL2, KLHL1, LAMA2, LAMB1, LGALS3BP, LMX1A, LOXL1, LPIN3, LRATD2, LRIG3, LRRC7, LRRTM3, LRRTM4, LRTM2, LUZP2, MAF, MAPK15, MASP1, MDGA2, MEIS2, MFAP4, MMP14, MPPED1, MSN, MSX1, MYO16, NALCN, NALF1, NCAM2, NEFL, NEFM, NEGR1, NEUROD2, NEUROD4, NEUROD6, NEUROG2, NFATC4, NFIA, NFIB, NFIX, NHLH1, NKAIN2, NOTCH2, NOVA1, NPTX1, NR3C2, NTF3, NTN1, NTNG1, NTNG2, NTS, NXPH1, NYNRIN, OBSCN, OTP, OTX2, PACSIN3, PALMD, PAX5, PBX3, PCDH11X, PCDH15, PCOLCE, PCSK1, PCSK9, PDE3A, PDGFRB, PDLIM4, PDZRN3, PGGHG, PHACTR3, PLA2G3, PLCL1, PLCXD3, PLS3, PLXND1, PMCH, POU2F2, POU4F1, PPM1E, PPP1R1B, PRKCQ, PRR16, PRTG, PSMB9, PTCH1, PTGDS, PTPRO, RAB3B, RALYL, RARG, RASL11B, RBM47, RGS16, RGS6, RHOC, RIC3, RIMS1, ROR1, RSPO1, RSPO2, RSPO3, RYR1, RYR3, S1PR3, SAMD3, SCML4, SCN3A, SCN4B, SCN9A, SEL1L3, SEMA3A, SERINC5, SERPINF1, SERPINH1, SERTAD1, SERTAD4, SGCD, SGCZ, SHH, SIAH3, SLC12A7, SLC17A7, SLC17A8, SLC19A1, SLC47A1, SLC7A8, SLCO5A1, SLIT3, SORBS3, SPOCK3, SPON1, SSTR2, ST8SIA3, SULF1, SULF2, SVEP1, SYNPO, SYT6, TAC1, TAFA2, TAGLN2, TAP1, TCP10L, TENM2, TEX15, TFAP2B, TFAP2C, TIMP3, TMEFF2, TMEM196, TNC, TNNT1, TNS1, TOX, TP73, TPBG, TRAF5, TRHDE, TRIM25, TRIM67, TRPM3, TTR, UNC45B, UNC5B, VCAM1, VEGFA, VWC2L, WNT5A, WNT7B, WNT8B, ZFP36L2, ZNF804A, ZNF804B

Column: mmc9.xlsx-Tab_a-Unnamed_17
Genes (387): AAMDC, ABCA4, ABCG1, ABI3BP, ABLIM1, ADAMTS15, ADAMTS19, ADAMTS2, ADAMTS3, ADAMTS8, ADGRV1, ADRA2A, ADRA2C, ANKRD18A, ANKRD28, ANKRD30BL, ANKS1B, ANOS1, ANP32E, ARC, ARL4D, ARLN, ARRDC4, ASAH1, ASCL1, ATP2B2, BCAT1, BCL11B, BCOR, BEST3, BMP3, BRINP2, C11orf87, C11orf96, C1QTNF7, C20orf203, C4orf50, CA10, CA14, CACNA1G, CACNA2D4, CACNG3, CALB2, CARMIL1, CASZ1, CCDC141, CCDC33, CCND1, CDC50A, CDH20, CDH3, CDK18, CDON, CEMIP, CES3, CHML, CHRNB4, CHST7, CIMAP2, CKM, CLEC2L, CLMP, CMTM6, CNGA3, CNKSR3, CNPY1, COL18A1, COL1A1, COL21A1, COL3A1, COL6A3, COL9A2, COL9A3, COLEC12, COPG2, CORO2B, CPXM2, CRH, CTSC, CYP26B1, CYYR1, DCLK2, DGKK, DISP3, DLG2, DLX1, DLX2, DLX5, DNAH2, DPY19L2, DSC3, DSCAML1, DSP, DUOX1, DUSP4, DUSP6, EBF4, EDNRA, EDNRB, EEF2K, EFS, EGR1, EGR3, ELFN2, EPAS1, EPHA5, ETS1, ETV4, EYA2, F2RL2, FABP7, FAM163B, FAM204A, FAM20C, FAM222A, FAS, FBN2, FER1L6, FGF19, FGFR2, FGFR3, FLRT2, FN1, FOXG1, FOXO6, FRMPD1, FRY, FRZB, FUT3, FZD5, FZD8, GABRB2, GAD2, GALNT10, GALNT14, GALNT18, GALNT5, GAP43, GAS2L3, GASK1B, GDF5, GLI1, GLIS1, GPC4, GREB1, GRIK2, GRIK3, GRM5, GSN, GSX2, H1-2, H1-3, H1-4, H1-5, H2AC17, H2AC18, H2AC19, H2AC8, H2BC5, H4C3, H4C5, HAS2, HECTD2, HFM1, HHIP, HHIPL1, HIF3A, HKDC1, HNRNPA3, HNRNPH2, HS3ST3B1, HSPA1B, HSPB1, HTR2C, ID1, ID3, IL33, IL3RA, INHBB, INPP4B, INSM1, INTS4, JUNB, KCNA2, KCNA5, KCNIP1, KCNJ10, KCNJ13, KCNQ3, KIF12, KIF16B, KIRREL1, KIRREL2, KLF10, KLHDC8A, KREMEN1, LDLRAD4, LEF1, LGALS9, LGI2, LHX1, LIN28A, LIPG, LIX1, LMO1, LOXL1, LPAR1, LRAT, LRATD2, LRTM2, LUM, MAFB, MDK, ME1, MFAP4, MISP, MPPED2, MT-ATP6, MT-CO2, MT-ND2, MT-ND4, MT-ND4L, MVP, NEFL, NEFM, NES, NETO1, NEUROD2, NEUROD6, NFATC1, NFIA, NFIB, NFIX, NHLH1, NMU, NOS2, NOTCH2, NPAS1, NPTX1, NPY, NRSN1, NRXN3, NTN1, NTN4, NTNG2, NTSR1, NXPH1, NYNRIN, OBSCN, OLIG2, OPN3, OSBPL3, OTP, PACSIN1, PACSIN3, PAM, PAPPA, PAX3, PAX7, PCP4, PCSK1, PDE3A, PDGFRA, PDYN, PDZRN3, PELI2, PID1, PIK3R1, PKNOX2, PLAGL1, PLEKHH2, PLS3, PLXND1, PMEPA1, PON2, POTEF, POU4F1, PPIL1, PPP1R16B, PRKCE, PRKCQ, PRKN, PRMT8, PRRX1, PSMB9, PTCH1, PTCHD1, PTGDS, PTH1R, RARG, RASD1, RBFOX3, RBM3, RBM47, RCOR2, RGS4, RHCG, RNF152, ROR1, RORA, RPH3A, RSPO3, RYR2, S100A10, SALL4, SAMD3, SAT1, SCG2, SCRT2, SEC14L2, SEMA3A, SEMA6A, SERINC5, SERPINE2, SERPINF1, SERTAD4, SEZ6, SFRP1, SGCD, SH3RF3, SHB, SHH, SIAH3, SIX3, SKOR1, SLA, SLC12A2, SLC17A6, SLC17A8, SLC1A2, SLC1A3, SLC24A4, SLC38A1, SLC4A5, SLC6A1, SLC7A11, SLCO5A1, SLIT2, SLITRK6, SMS, SMYD2, SOX9, SP5, SP9, SPON1, SST, SSTR2, ST8SIA5, STS, SYN3, TACR3, TAP1, TBX4, TCF4, TFAP2B, TFPI, TG, TIAM1, TIMP3, TLE1, TLE2, TMEFF2, TNXB, TRH, TRHDE, TRIM67, TRPC3, TSN, TSPAN9, TTR, TXNIP, UNC45B, UNC5A, VAX1, VCAM1, VGF, VIM, VSIG2, WARS1, WNT3A, WNT5B, WNT7B, WNT8B, XYLT1, ZHX2, ZIC3, ZNF804A

Column: mmc9.xlsx-Tab_e-Alternate_ID
Genes (428): AARS1, ABAT, ACADSB, ACBD3, ACLY, ACSL3, ACSL4, ACTN1, ACTN2, ACTN3, ACTN4, ADD1, AHCY, AKR1B1, ALDH3A2, ANKFY1, ANXA2, APOOL, APRT, ARFGAP1, ARFGEF1, ASNS, ATAT1, ATF7IP, ATIC, ATL2, ATP13A1, ATP1A3, ATP6V0A1, BAZ1B, BCAT1, BCL2L13, BRD3, CA2, CALD1, CAND1, CAND2, CAP1, CAPN1, CAPN2, CCAR2, CCT2, CCT3, CCT7, CD59, CELF2, CERS2, CHD4, CHMP1A, CHMP6, CHTOP, CISD2, CLASP2, CLIC1, CNTFR, CNTN2, COLGALT1, COPA, COPB1, COPB2, COPE, COQ9, CORO1A, CORO1B, CORO2B, COTL1, COX4I1, CPD, CPOX, CPSF7, CRABP1, CSNK2A1, CSRP2, CTBP1, CTCF, CTCFL, CTNNA2, CXADR, CYRIA, CYRIB, DARS1, DBT, DCAF1, DGLUCY, DHX9, DIDO1, DKC1, DNAJB1, DPP7, DPYSL4, DPYSL5, DR1, DUT, EBP, EEA1, EEF2, EHD4, EHMT2, EIF1AX, EIF3A, EIF3J, EIF4G1, EMG1, ENAH, EPHX1, EPM2AIP1, EPRS1, FAM162A, FAM169A, FASN, FBN1, FDFT1, FDXR, FERMT2, FLNA, FLNB, FOXK1, G6PD, GALNT2, GARS1, GCN1, GDPD1, GFM2, GIT2, GLIPR2, GLYR1, GMFB, GMPS, GNAI2, GNAS, GNG2, GNPAT, GOLGA2, GOT2, GPC4, GPM6A, GPX4, GSK3A, GSTA4, GSTK1, GSTM2, GTF2I, HADHA, HADHB, HARS1, HCFC1, HDAC2, HDLBP, HEXB, HK1, HK2, HMGA2, HMGCL, HMGCS1, HMOX2, HNRNPA0, HNRNPM, HOOK3, HSPA9, HSPB1, IARS1, IDE, IDH3A, IDI1, IDUA, IFT27, IGF2R, ILK, IPO11, IPO4, IQGAP1, IRGQ, ITPRIP, KIDINS220, KRT7, KRT84, KTN1, LANCL1, LAP3, LARS1, LDHA, LGALSL, LIG3, LIMA1, LMNA, LMNB1, LMNB2, LRCH3, LUC7L2, MACROH2A1, MACROH2A2, MAP2K1, MAP4, MAPK14, MATR3, MAZ, MCM3, MCM4, MCM5, MCM6, MCMBP, MEAK7, MECP2, MEN1, MFAP1, MFGE8, MMS19, MMUT, MPC2, MRC2, MRPL4, MRPL46, MRPL9, MRPS22, MRPS23, MSH2, MSH6, MSMO1, MSN, MVD, MYDGF, MYEF2, MYG1, MYH9, MYL6, MYO5A, NACAD, NAMPT, NARS1, NASP, NCAM1, NCBP1, NDRG3, NDUFA7, NDUFA9, NDUFAB1, NEDD4L, NES, NIT2, NLN, NNT, NOLC1, NOVA2, NPC1, NPEPPS, NSF, NUCB1, NUDT11, NUMA1, NUP153, NUP35, NUP50, OAT, OCIAD1, P3H1, P4HA1, P4HB, PAFAH1B3, PAK1, PALLD, PANX1, PAPSS1, PARP1, PARP2, PBX3, PCID2, PCNP, PDCD6IP, PDIA3, PHIP, PHYHIPL, PI4K2A, PICALM, PIP4K2B, PITHD1, PLBD2, PLCB1, PLCD1, PLEC, PLOD1, POLR2C, POLR2G, PPIB, PPP4R3A, PPP6R3, PRKCA, PRKDC, PRMT1, PRMT5, PRPS1, PRPS2, PRPSAP2, PRRC1, PSAP, PSAT1, PSMD5, PSMG4, PTBP2, PTK7, PTPRF, PYCR1, RAB33B, RAB35, RAB3A, RAB3C, RAD21L1, RALGAPB, RAP1GDS1, RASA4, RBBP5, RBM19, RHOB, RIC8A, RNASET2, ROCK1, RP2, RPL12, RPL24, RPL30, RPL4, RPS6KA2, RRBP1, RRP1B, RSF1, RTF1, RUSF1, RUVBL2, SARM1, SARS1, SART1, SCAMP3, SCFD1, SDCBP, SEC24D, SEC31A, SERPINH1, SH3GLB2, SHOC2, SLC25A24, SLC3A2, SLC44A2, SMAP1, SMARCA2, SMARCA4, SMARCA5, SMARCAD1, SMARCC2, SMC1A, SMC3, SNAP25, SND1, SNRPG, SOX21, SPIN1, SQLE, SRI, SRPRA, SRR, SRSF12, SS18L1, STAG2, STAT1, STK4, STRN3, STX18, STX1B, STXBP3, SUGP2, SUN2, SUPT5H, SV2A, SYNCRIP, SYNE2, TARS3, TBL2, TERF2, TIMM44, TLN1, TLN2, TMA7, TMCO1, TMED4, TMPO, TMX4, TOP2B, TOR2A, TP53I11, TPBG, TPM1, TPM2, TPM3, TPM4, TPR, TSLIG3A, TSN, TTC1, TWF2, TXNDC5, TYMS, UBXN4, UFD1, UFL1, UQCRB, USP24, USP7, USP9X, VAT1, VCL, VIM, VPS52, VWA5A, WARS1, WASF3, WBP11, WDR77, XPO1, XPO7, XPOT, YTHDC1, YTHDF2, ZC3H18, ZCCHC3, ZFPL1, ZFR, ZNF326, ZNF618, ZNF638, ZYG11B
